Paper: PMC7809470
Source: Rummagene, which extracts columns of genes from supplementary tables. Genes are given as human symbols even where the study used another organism, and not in the table's order.

Column: 41598_2020_Article_80944.nxml--Unnamed_0
Caption: Table **4**  Associations between MUC5B risk allele and mutated genes involved in the immunity pathwayHLA-DQB1HLA-BHLA-ASEC22BHLA-DRB1HLA-DRB5HLA-HHLA-DQA1KIR2DS4ERAP1KIR2DL1HSPA6PLA2R1HLA-GPLCG2
Genes (15): ERAP1 HFE HLA-A HLA-B HLA-DQA1 HLA-DQB1 HLA-DRB1 HLA-DRB5 HLA-G HSPA6 KIR2DL1 KIR2DS4 PLA2R1 PLCG2 SEC22B
